Paper: PMC12213756
Source: Rummagene, which extracts columns of genes from supplementary tables. Genes are given as human symbols even where the study used another organism, and not in the table's order.

Column: DataSheet1.docx-0-Target
Genes (23): CCR6 CD14 CD27 CD28 CD36 CD4 CD68 CD69 CD8A CX3CR1 CXCR3 CXCR6 ENTPD1 IL17A IL2 IL3RA ITGAE KLRB1 NCAM1 PTPRC SLC2A1 TFRC TLR2
